Gene lists read by software from the paper's tables and supplementary files (Rummagene). Names were converted to human gene symbols, whatever the organism studied; row order is not kept.

Genes (2286): AAAS, AAK1, AAMP, AAR2, AARS1, AARSD1, ABCC1, ABCD3, ABCE1, ABCF1, ABCF2, ABHD12, ABL1, ABL2, ABR, ABRAXAS2, ACACA, ACAD10, ACAD8, ACAD9, ACADM, ACADS, ACADSB, ACADVL, ACAP1, ACBD3, ACIN1, ACLY, ACOT7, ACOX3, ACTB, ACTL6A, ACTN1, ACTN4, ACTR1A, ACTR2, ACTR3, ACVR1, ACVR1B, ACVR2B, ADA, ADAR, ADD1, ADD3, ADH5, ADNP, ADPGK, ADSL, AEBP1, AFF1, AFG2A, AFG3L2, AGK, AGPS, AGTPBP1, AHCY, AHCYL1, AHSA1, AHSG, AIFM1, AIMP1, AIMP2, AIP, AKAP11, AKAP8L, AKAP9, AKT1, AKT2, ALAD, ALB, ALDH18A1, ALDH1B1, ALDH3A2, ALDH9A1, ALDOA, ALG1, ALG3, ALYREF, AMPD2, ANAPC1, ANAPC10, ANAPC5, ANAPC7, ANKMY2, ANKRD13A, ANKRD17, ANKRD28, ANKRD44, ANKRD52, ANP32A, ANP32B, ANP32E, ANXA6, AP1G1, AP1M1, AP2A1, AP2A2, AP2B1, AP2M1, AP2S1, AP3B1, AP3D1, AP3S1, APEH, API5, APOB, APOOL, APPL1, AQR, ARB2A, ARCN1, ARF5, ARFGEF1, ARGLU1, ARHGAP1, ARHGAP17, ARHGAP4, ARHGAP45, ARHGDIB, ARHGEF1, ARHGEF2, ARHGEF6, ARHGEF7, ARID1A, ARID1B, ARID2, ARIH1, ARIH2, ARK2N, ARL5B, ARMC6, ARMC8, ARPC1B, ARPC2, ARPC3, ARPC4, ARPC5, ASAH1, ASDURF, ASF1A, ASH2L, ASMTL, ATAD1, ATAD3A, ATE1, ATF2, ATF7IP, ATG12, ATG3, ATIC, ATL3, ATP1A1, ATP1B3, ATP2A2, ATP2A3, ATP5F1A, ATP5F1B, ATP5F1C, ATP5F1E, ATP5IF1, ATP5MF, ATP5MG, ATP5PB, ATP5PD, ATP5PF, ATP5PO, ATP6V0A2, ATP6V0D1, ATP6V1A, ATP6V1B2, ATP6V1D, ATP6V1E1, ATP6V1F, ATP6V1G1, ATP6V1H, ATRX, ATXN10, ATXN2L, AUP1, AURKA, AURKB, AZI2, BABAM1, BABAM2, BAG2, BAG6, BAZ1A, BAZ1B, BCAP31, BCAS2, BCAT1, BCCIP, BCKDHB, BCL7A, BCLAF1, BDH1, BECN1, BICD2, BIRC6, BLK, BLMH, BLOC1S1, BLOC1S2, BLTP3A, BMP2K, BMPR1A, BMPR2, BMS1, BOP1, BORCS5, BPTF, BRAF, BRAT1, BRCC3, BRD7, BRI3BP, BRK1, BRSK1, BRSK2, BSG, BTF3, BTF3L4, BUB1, BUB3, BUD13, BUD31, BYSL, BZW1, BZW2, C1QBP, C2CD5, CA8, CAB39, CABLES2, CACYBP, CAD, CALCOCO2, CALM1, CALU, CAMK1D, CAMK2D, CAMK2G, CAMK4, CAMKK1, CAMKK2, CAND1, CANX, CAP1, CAPN1, CAPNS1, CAPRIN1, CAPZA1, CAPZA2, CAPZB, CARM1, CARMIL2, CARS1, CASP3, CAST, CAT, CBLL1, CBX1, CBX3, CBX5, CCAR1, CCAR2, CCDC12, CCDC22, CCDC47, CCDC6, CCDC91, CCNA2, CCNB1, CCNB2, CCNC, CCNE2, CCNH, CCNK, CCNQ, CCNT1, CCNT2, CCT2, CCT3, CCT4, CCT5, CCT6A, CCT7, CCT8, CCZ1, CD2, CD2AP, CD2BP2, CD3D, CD3E, CD3G, CD4, CD5, CDC123, CDC16, CDC23, CDC27, CDC37, CDC42, CDC42BPA, CDC45, CDC5L, CDC7, CDIPT, CDK1, CDK10, CDK11B, CDK12, CDK13, CDK16, CDK17, CDK18, CDK2, CDK5, CDK5RAP3, CDK6, CDK7, CDK8, CDKN2AIP, CDYL, CEBPZ, CENPF, CEP250, CEPT1, CERT1, CETN2, CFL1, CGN, CHAF1B, CHAMP1, CHCHD3, CHD1L, CHD4, CHEK1, CHEK2, CHI3L2, CHMP1A, CHORDC1, CHUK, CHURC1, CIAO1, CIAO2B, CIAPIN1, CILK1, CIP2A, CISD1, CIT, CKAP5, CLEC11A, CLIC1, CLIP1, CLK2, CLNS1A, CLPP, CLPTM1L, CLPX, CLTA, CLTB, CLTC, CLUH, CNBP, CNDP2, CNN2, CNOT1, CNOT10, CNOT2, CNOT6L, CNOT9, CNP, CNPY3, COG1, COG7, COMMD2, COMMD3, COPA, COPB1, COPB2, COPE, COPG1, COPG2, COPS2, COPS3, COPS4, COPS5, COPS6, COPS7A, COPS7B, COPS8, COQ8A, COQ8B, CORO1A, CORO1C, CORO7, COX15, COX4I1, COX5A, COX7A2, COX7C, COXFA4, CPNE1, CPOX, CPSF1, CPSF2, CPSF3, CPSF4, CPSF6, CPSF7, CPT1A, CPVL, CRBN, CRLF3, CRNKL1, CRTAP, CRYBG1, CS, CSDE1, CSE1L, CSK, CSNK1A1, CSNK1D, CSNK1E, CSNK1G1, CSNK2A1, CSNK2A2, CSNK2B, CSTB, CSTF1, CSTF3, CTBP1, CTCF, CTDP1, CTDSPL2, CTNNBL1, CTPS1, CTR9, CTSA, CTSB, CTSC, CTSD, CUL1, CUL2, CUL3, CUL4A, CUL4B, CUL5, CYB5B, CYB5R3, CYC1, CYFIP1, DAAM1, DAP3, DAPK3, DARS1, DAXX, DBN1, DBNL, DBR1, DCAF1, DCAF11, DCAF7, DCD, DCK, DCP1A, DCPS, DCTN1, DCTN2, DCTN4, DCTPP1, DDB1, DDHD1, DDOST, DDR1, DDX1, DDX17, DDX18, DDX19A, DDX21, DDX24, DDX39A, DDX39B, DDX3X, DDX41, DDX42, DDX46, DDX5, DDX6, DEF6, DEK, DENND10, DENND4C, DFFA, DGKA, DHCR24, DHCR7, DHPS, DHX15, DHX16, DHX30, DHX38, DHX9, DIAPH1, DIAPH2, DIS3, DKC1, DLAT, DLD, DLST, DMAC2, DMAP1, DNAAF10, DNAAF5, DNAJA1, DNAJA2, DNAJA3, DNAJB1, DNAJB11, DNAJB14, DNAJB6, DNAJC13, DNAJC19, DNAJC3, DNAJC7, DNAJC9, DNM2, DNMT1, DNMT3A, DOCK10, DOCK2, DOCK7, DPF2, DPM1, DPP3, DPP9, DPYSL2, DR1, DRG1, DRG2, DTNBP1, DUT, DYNC1H1, DYNC1I2, DYNC1LI1, DYNLL1, DYNLT1, DYRK1A, DYRK1B, DYRK2, ECH1, ECI2, EDC4, EEA1, EED, EEF1A1, EEF1B2, EEF1D, EEF1E1, EEF1G, EEF2, EFCAB14, EFL1, EFTUD2, EHD1, EHMT1, EHMT2, EIF2AK1, EIF2AK4, EIF2B1, EIF2B2, EIF2B3, EIF2B4, EIF2B5, EIF2S1, EIF2S2, EIF2S3, EIF3A, EIF3B, EIF3C, EIF3D, EIF3E, EIF3F, EIF3G, EIF3H, EIF3I, EIF3J, EIF3K, EIF3L, EIF3M, EIF4A1, EIF4A2, EIF4A3, EIF4B, EIF4E, EIF4E2, EIF4G1, EIF4G2, EIF5, EIF5A, EIF5B, EIF6, EIPR1, ELAVL1, ELL, ELMO1, ELOB, ELOC, ELP1, ELP2, ELP3, EMC2, EMC7, EMC8, ENO1, ENO2, ENY2, EPB41, EPDR1, EPHA3, EPHB2, EPHB6, EPHX2, EPRS1, EPS15, EPS15L1, ERAP1, ERAP2, ERBIN, ERCC2, ERGIC1, ERGIC2, ERGIC3, ERH, ERLEC1, ERLIN1, ERLIN2, ERN1, ERO1A, ERP44, ESD, ESF1, ESYT1, ESYT2, ETF1, EWSR1, EXOC1, EXOC2, EXOC3, EXOC4, EXOC5, EXOC7, EXOSC10, EXOSC2, EXOSC3, EXOSC4, EXOSC5, EXOSC6, EXOSC7, EXOSC8, EXOSC9, EZH2, EZR, FADS1, FADS2, FAF1, FAM110C, FAM117B, FAM120A, FAM120C, FAM20B, FAM222B, FAM91A1, FANCD2, FANCI, FAR1, FARSA, FARSB, FASN, FBXO22, FBXO3, FDFT1, FDPS, FECH, FER, FERMT3, FGFR1, FGFR1OP2, FGR, FH, FHIP2A, FIBP, FIG4, FKBP4, FKBP8, FLII, FLNA, FLNB, FMNL1, FN3KRP, FNBP1, FNBP4, FNTA, FRYL, FTH1, FTO, FUBP1, FUS, FXR1, FYB1, FYN, G3BP1, G3BP2, G6PD, GAK, GALNT2, GANAB, GAPDH, GAPVD1, GART, GATAD2A, GATAD2B, GBF1, GCAT, GCC2, GCDH, GCN1, GDI1, GDI2, GEMIN2, GEMIN4, GEMIN5, GET3, GET4, GFM1, GFPT1, GGCT, GGH, GID8, GIMAP5, GINS2, GINS3, GINS4, GIT1, GLB1, GLG1, GLRX3, GLS, GLT8D1, GLUD1, GLUL, GMDS, GMFG, GMPS, GNA11, GNAI3, GNAQ, GNAS, GNB2, GNE, GNG2, GNG5, GNL1, GNPDA1, GNS, GOLGA2, GOLGA3, GOLGA4, GOLGB1, GON7, GOPC, GPATCH11, GPATCH8, GPHN, GPI, GPN1, GPN3, GPS1, GRIPAP1, GRK2, GRPEL1, GRSF1, GRWD1, GSK3A, GSK3B, GSKIP, GSN, GSPT1, GSR, GSS, GSTP1, GTF2A2, GTF2F2, GTF2H4, GTF2I, GTF3C1, GTF3C3, GTF3C4, GTF3C5, GTPBP1, GTPBP4, H2BC11, HACD2, HACD3, HADHA, HADHB, HARS1, HASPIN, HAT1, HAUS2, HAUS3, HAUS4, HAUS5, HAUS7, HAX1, HBB, HBG2, HCFC1, HDAC1, HDAC10, HDAC2, HDAC3, HDAC6, HDGF, HDLBP, HEATR1, HEATR3, HECTD3, HECTD4, HELLS, HERC2, HEXA, HEXB, HEXIM1, HINT1, HIP1R, HIPK1, HIPK2, HIPK3, HK1, HK2, HLTF, HM13, HMG20A, HMGB1, HMGB2, HMGB3, HMGCS1, HMGN5, HMOX2, HNRNPA1, HNRNPA2B1, HNRNPA3, HNRNPAB, HNRNPC, HNRNPD, HNRNPDL, HNRNPF, HNRNPH1, HNRNPH2, HNRNPH3, HNRNPK, HNRNPL, HNRNPM, HNRNPR, HNRNPU, HNRNPUL1, HNRNPUL2, HOOK3, HP1BP3, HPRT1, HS2ST1, HSD17B10, HSD17B11, HSD17B12, HSD17B4, HSD17B7, HSP90AA1, HSP90AB1, HSP90B1, HSPA14, HSPA1A, HSPA4, HSPA4L, HSPA5, HSPA8, HSPA9, HSPD1, HSPE1, HSPH1, HTATSF1, HUWE1, HYOU1, HYPK, IARS1, IARS2, IDE, IDH2, IDH3A, IDH3B, IFI35, IFT122, IGF1R, IGF2R, IGLL1, IKBKB, IKBKE, IKBKG, IKZF1, ILF2, ILF3, ILK, IMMT, IMPA1, IMPDH2, ING1, INSR, INTS13, INTS14, INTS4, INTS8, IPMK, IPO11, IPO4, IPO5, IPO7, IPO8, IPO9, IQGAP1, IQGAP2, IRAK1, IRAK4, ISG15, ISOC1, ISOC2, ISY1, ITGA4, ITGAL, ITGB1, ITGB2, ITK, ITPR2, IVD, JAK1, JAK2, JAK3, JMJD1C, KANSL3, KARS1, KAT7, KAT8, KDELR1, KDM1A, KDM3B, KEAP1, KHDRBS1, KHSRP, KIF11, KIF15, KIF2A, KIF2C, KIF4A, KIF5B, KLC1, KLC4, KLHDC4, KMT2D, KNSTRN, KPNA1, KPNA2, KPNA3, KPNA6, KPNB1, KRT16, KRT18, KRT19, KRT6B, KRT8, KSR1, KTN1, LAGE3, LAMTOR1, LAMTOR2, LAMTOR3, LAP3, LARS1, LAS1L, LATS1, LATS2, LBR, LCK, LCP1, LDHA, LDHB, LEO1, LETM1, LETMD1, LGALS3BP, LIG1, LIG3, LIG4, LIMK1, LIMK2, LIMS1, LIPA, LMAN1, LMNB1, LMNB2, LONP1, LPCAT1, LPCAT3, LPXN, LRBA, LRPPRC, LRRC47, LRRC59, LRRFIP1, LSG1, LSM1, LSM12, LSM2, LSM3, LSM4, LSM6, LSM7, LSM8, LTA4H, LUC7L2, LUC7L3, LUZP1, LZTFL1, M6PR, MACF1, MAD1L1, MAD2L1, MAD2L2, MADD, MAEA, MAGOHB, MAGT1, MAIP1, MAN1B1, MAP1A, MAP1S, MAP2K1, MAP2K2, MAP2K3, MAP2K4, MAP2K5, MAP2K6, MAP3K1, MAP3K11, MAP3K12, MAP3K2, MAP3K20, MAP3K21, MAP3K3, MAP3K4, MAP3K5, MAP3K7, MAP3K9, MAP4K1, MAP4K2, MAP4K3, MAP4K4, MAP4K5, MAPK1, MAPK11, MAPK14, MAPK3, MAPK6, MAPK7, MAPK8, MAPK9, MAPKAPK3, MAPKAPK5, MAPRE2, MARCKSL1, MARK2, MARK3, MARK4, MAST3, MAST4, MASTL, MAT2A, MAT2B, MATR3, MBD2, MBD3, MCM2, MCM3, MCM3AP, MCM4, MCM5, MCM6, MCM7, MCRS1, MCTS1, MDH1, MDH2, MDN1, ME2, MEAF6, MED1, MED10, MED12, MED14, MED16, MED17, MED20, MED22, MED23, MED24, MED28, MED29, MELK, MERTK, MESD, METTL16, MFN1, MIA3, MICOS13, MID1IP1, MIER1, MIF, MINK1, MIS18A, MKLN1, MKNK1, MKRN2, MLEC, MLLT11, MMS19, MMUT, MNAT1, MOB1B, MOB2, MOB4, MORF4L1, MOV10, MPC2, MPDU1, MRE11, MRGBP, MRPL1, MRPL12, MRPL13, MRPL19, MRPL24, MRPL32, MRPL37, MRPL38, MRPL39, MRPL43, MRPL44, MRPL45, MRPL47, MRPL48, MRPL49, MRPL50, MRPL58, MRPS10, MRPS11, MRPS17, MRPS18B, MRPS2, MRPS22, MRPS23, MRPS26, MRPS27, MRPS28, MRPS30, MRPS31, MRPS33, MRPS34, MRPS35, MRPS6, MRPS7, MRPS9, MSI2, MSN, MT-CO2, MTA1, MTA2, MTCH2, MTHFD1, MTPAP, MTPN, MTREX, MTX2, MYBBP1A, MYC, MYCBP, MYEF2, MYH10, MYH9, MYO18A, MYO1B, MYO1G, MYO5A, MZB1, NAA10, NAA15, NAA35, NACA, NADSYN1, NAGK, NAMPT, NAP1L1, NAP1L4, NAPA, NAPG, NARS1, NASP, NAT10, NBAS, NCAPG, NCAPG2, NCAPH, NCBP1, NCBP2, NCBP3, NCKAP1L, NCLN, NCOA7, NDC80, NDUFA10, NDUFA6, NDUFA7, NDUFA8, NDUFAF1, NDUFS1, NDUFS2, NDUFS3, NDUFS8, NDUFV1, NDUFV2, NECAP2, NEK1, NEK2, NEK3, NEK7, NEK9, NELFB, NELFCD, NF1, NFKB1, NFS1, NFYC, NHLRC2, NIP7, NIPSNAP1, NIPSNAP2, NISCH, NKRF, NLK, NME2, NME4, NMI, NMT1, NOC2L, NOC3L, NOC4L, NOLC1, NOMO2, NONO, NOP10, NOP2, NOP56, NPEPPS, NPLOC4, NPM1, NPM3, NQO1, NQO2, NRDC, NSF, NSFL1C, NSMCE1, NSMCE2, NSMCE3, NSMCE4A, NSUN2, NSUN4, NSUN5, NT5C2, NT5DC2, NUBP2, NUCB2, NUCLEOLIN, NUDC, NUDCD1, NUDT21, NUDT5, NUF2, NUMA1, NUP107, NUP133, NUP155, NUP160, NUP188, NUP205, NUP210, NUP214, NUP37, NUP43, NUP54, NUP58, NUP62, NUP85, NUP93, NUP98, OAS2, OCIAD1, OCIAD2, OGA, OGDH, OGFOD1, OGFR, OGT, OPA1, OSBP, OSBPL11, OSBPL8, OSBPL9, OSGEP, OSTF1, OTULIN, OXCT1, OXSR1, P4HA1, P4HB, PA2G4, PAAF1, PABPC1, PABPC4, PABPN1, PACSIN2, PAF1, PAFAH1B1, PAFAH1B3, PAG1, PAICS, PAK1, PAK2, PAK4, PANK4, PAPSS1, PARN, PARP1, PARP10, PARP14, PARP16, PARP2, PARVG, PBK, PBRM1, PCBP1, PCBP2, PCGF3, PCGF5, PCID2, PCMT1, PCNA, PCYT1A, PDCD10, PDCD4, PDCD5, PDCD6IP, PDCL3, PDE12, PDE7A, PDHA1, PDHB, PDIA3, PDIA4, PDIA6, PDIK1L, PDPK1, PDPR, PDRG1, PDS5A, PDS5B, PDXDC1, PDXK, PELO, PELP1, PEX11B, PEX14, PEX3, PFAS, PFDN1, PFDN2, PFDN4, PFDN5, PFDN6, PFKL, PFKP, PFN1, PGAM1, PGAM5, PGD, PGK1, PGRMC1, PGRMC2, PHB1, PHB2, PHF5A, PHGDH, PHKA2, PHKG2, PIGK, PIGT, PIH1D1, PIK3C3, PIK3CD, PIK3R1, PIK3R4, PIKFYVE, PIM3, PIP, PIP4K2A, PIP4K2C, PITHD1, PITPNB, PKM, PKN1, PKN2, PLCG1, PLCG2, PLEC, PLK1, PLK4, PLRG1, PLXNB1, PM20D2, PML, PMPCB, PNKP, PNMA2, PNN, PNP, PNPLA6, PNPT1, POGZ, POLA1, POLD1, POLE3, POLR1A, POLR1B, POLR1C, POLR1D, POLR1E, POLR2A, POLR2B, POLR2C, POLR2E, POLR2F, POLR2G, POLR2H, POLR2I, POLR2J, POLR2L, POLR3A, POLR3B, POLR3C, POLR3D, POLR3F, POMP, POP1, POR, PPA1, PPAN, PPAT, PPFIA1, PPID, PPIE, PPIH, PPIL1, PPIL3, PPM1A, PPM1G, PPME1, PPP1CA, PPP1CB, PPP1CC, PPP1R12A, PPP1R7, PPP2CA, PPP2R1A, PPP2R2A, PPP2R5C, PPP2R5D, PPP3CB, PPP3CC, PPP3R1, PPP4C, PPP4R1, PPP4R2, PPP4R3A, PPP5C, PPP6C, PPP6R1, PPP6R3, PPT1, PPTC7, PRCP, PRDX1, PRDX2, PRDX3, PRDX4, PREB, PREP, PREPL, PRIM1, PRKAA1, PRKAB1, PRKAB2, PRKACA, PRKACB, PRKAG1, PRKAG2, PRKAR1A, PRKAR2A, PRKAR2B, PRKCD, PRKCG, PRKCH, PRKCQ, PRKCSH, PRKD2, PRKD3, PRKDC, PRKX, PRMT1, PRMT3, PRMT5, PRMT9, PRPF19, PRPF3, PRPF38A, PRPF4, PRPF40A, PRPF6, PRPF8, PRPS1, PRPS2, PRSS3, PRUNE1, PSAP, PSAT1, PSIP1, PSMA1, PSMA2, PSMA3, PSMA4, PSMA5, PSMA6, PSMA7, PSMB1, PSMB10, PSMB2, PSMB3, PSMB4, PSMB5, PSMB6, PSMB7, PSMB8, PSMB9, PSMC1, PSMC2, PSMC3, PSMC4, PSMC5, PSMC6, PSMD1, PSMD10, PSMD11, PSMD12, PSMD13, PSMD14, PSMD2, PSMD3, PSMD4, PSMD5, PSMD6, PSMD7, PSMD9, PSME1, PSME2, PSME3, PSMF1, PSMG1, PSMG2, PSPC1, PTAR1, PTBP1, PTCD3, PTDSS1, PTGES3, PTK2, PTK2B, PTMA, PTPN1, PTPN23, PTPN6, PTPRC, PTPRK, PUF60, PURA, PURB, PWP1, PWP2, PXMP2, PYCR1, PYCR2, QTRT2, RAB11B, RAB18, RAB1B, RAB27A, RAB3GAP1, RAB3GAP2, RABGGTA, RABGGTB, RABL3, RAC2, RAD21, RAD23A, RAD50, RAD54L2, RAF1, RALGAPB, RAN, RANBP1, RANBP2, RANBP3, RANBP9, RANGAP1, RAP1GAP2, RAP1GDS1, RAP2B, RARS1, RASGRP1, RASSF2, RASSF5, RB1, RB1CC1, RBBP4, RBBP5, RBBP7, RBM10, RBM17, RBM19, RBM28, RBM39, RBM4, RBMX, RBX1, RCC1, RCC2, RCE1, RCN1, RCN2, RCOR1, RCOR3, RDX, RECQL, RELA, REPS1, RER1, RFC1, RFC2, RFC3, RFC4, RFC5, RHOC, RHOT1, RICTOR, RIF1, RING1, RINT1, RIOK1, RIOK2, RIPK3, RMND5A, RNASEH2A, RNASEH2B, RNASEH2C, RNASEL, RNF2, RNF20, RNF213, RNF40, RNGTT, RNH1, RO60, ROCK1, ROCK2, ROGDI, RP2, RPA1, RPA2, RPA3, RPAP3, RPL10A, RPL11, RPL12, RPL30, RPLP0, RPLP2, RPN1, RPN2, RPP30, RPRD1B, RPS10, RPS18, RPS25, RPS27, RPS27A, RPS3, RPS5, RPS6KA1, RPS6KA3, RPS6KA4, RPS6KA5, RPS6KB1, RPTOR, RRAGA, RRAGC, RRAGD, RRBP1, RREB1, RRM1, RRP12, RSU1, RTCB, RTF1, RTRAF, RUVBL1, RUVBL2, RWDD1, RWDD4, S100A7, S100A8, S100A9, SAAL1, SACK1D, SACK1G, SACM1L, SAE1, SAFB, SAMM50, SAP18, SAP30, SAP30BP, SART3, SASH3, SATB1, SBNO1, SCAI, SCFD2, SCP2, SCPEP1, SCRIB, SCRN1, SDF2L1, SDF4, SDHA, SDHB, SEC13, SEC16A, SEC22B, SEC23A, SEC23B, SEC23IP, SEC24A, SEC24B, SEC24C, SEC24D, SEC31A, SEC61A1, SEC63, SEH1L, SEL1L, SELENOF, SEPHS1, SEPSECS, SEPTIN1, SEPTIN11, SEPTIN3, SEPTIN6, SEPTIN7, SEPTIN9, SERBP1, SERPINB12, SERPINB8, SET, SETD7, SF3A1, SF3A2, SF3A3, SF3B1, SF3B2, SF3B3, SF3B4, SF3B5, SF3B6, SFPQ, SFSWAP, SFXN1, SGK3, SGTA, SHCBP1, SHMT1, SHMT2, SIK2, SIK3, SIN3A, SKAP1, SKIC8, SKP1, SKP2, SLC16A1, SLC16A3, SLC1A5, SLC25A1, SLC25A10, SLC25A11, SLC25A12, SLC25A17, SLC25A22, SLC25A24, SLC25A3, SLC25A4, SLC25A5, SLC25A6, SLC27A4, SLC2A1, SLC30A7, SLC35B2, SLC3A2, SLC7A5, SLK, SMARCA4, SMARCA5, SMARCAD1, SMARCB1, SMARCC1, SMARCC2, SMARCD1, SMARCD2, SMARCE1, SMC1A, SMC2, SMC3, SMC4, SMC5, SMC6, SMCHD1, SMG7, SMS, SMU1, SNAP23, SNAPIN, SND1, SNF8, SNRK, SNRNP200, SNRNP40, SNRPA, SNRPA1, SNRPB, SNRPB2, SNRPC, SNRPD2, SNRPD3, SNRPE, SNRPG, SNU13, SNW1, SNX1, SNX2, SNX5, SNX6, SOAT1, SOD1, SON, SORL1, SORT1, SPC25, SPCS2, SPOP, SPTAN1, SPTBN1, SPTBN2, SPTLC1, SPTLC2, SQOR, SRC, SRCAP, SRM, SRP14, SRP19, SRP54, SRP68, SRP72, SRP9, SRPK1, SRPK2, SRPRB, SRRT, SRSF1, SRSF3, SRSF6, SRSF9, SSB, SSBP1, SSR1, SSR3, SSR4, ST13, STAG1, STAG2, STAT1, STAT3, STAT5B, STIM1, STIP1, STK10, STK16, STK17A, STK17B, STK26, STK3, STK33, STK35, STK38, STK38L, STK39, STK4, STMN1, STOML2, STRADA, STRAP, STRN, STT3A, STT3B, STXBP3, SUB1, SUCLA2, SUCLG1, SUCLG2, SUDS3, SUGP1, SUGP2, SUGT1, SUMO1, SUMO2, SUN2, SUPT5H, SUPT6H, SURF4, SUZ12, SV2A, SWAP70, SYK, SYMPK, SYNCRIP, SYNE2, TAF1A, TAF1B, TAF1C, TAF5, TAF6, TAF9, TALDO1, TAOK1, TAOK2, TAOK3, TARDBP, TARS1, TARS2, TAX1BP1, TBC1D1, TBC1D15, TBC1D5, TBC1D7, TBCD, TBK1, TBKBP1, TBL1XR1, TBL3, TBP, TBPL1, TCEA1, TCERG1, TCF12, TCOF1, TCP1, TCP11L1, TEC, TECR, TELO2, TENT5C, TERF2, TERF2IP, TESK1, TEX264, TFG, TFRC, TGFBR1, TGFBR2, TGM3, THAP12, THEMIS, THOC1, THOC2, THOC3, THOC6, THOC7, THRAP3, THUMPD1, THUMPD3, TIFA, TIMELESS, TIMM13, TIMM23, TIMM44, TIMM50, TIMM8A, TIMM9, TIMMDC1, TIPRL, TKT, TLE3, TLK2, TLN1, TM7SF2, TM9SF2, TM9SF3, TMA16, TMED10, TMED2, TMED3, TMED4, TMED5, TMED7, TMED8, TMED9, TMEM101, TMEM109, TMEM33, TMEM43, TMOD3, TMPO, TMSB4X, TMX1, TMX4, TNIK, TNK2, TNPO1, TNPO2, TNPO3, TOMM70, TONSL, TOP1, TOP2A, TOP2B, TP53RK, TPD52, TPD52L2, TPI1, TPM4, TPP1, TPP2, TPR, TPRKB, TRAF6, TRAP1, TRAPPC2, TRAPPC3, TRAPPC4, TRAPPC5, TRAPPC8, TRIM27, TRIM28, TRIM33, TRIP11, TRIP12, TRIP13, TRMT10C, TRMT112, TRMT1L, TRMT61A, TRRAP, TSG101, TSLIG3B, TSN, TSNAX, TSR1, TTC1, TTC14, TTC27, TTC33, TTK, TTLL12, TUBA1B, TUBA1C, TUBB, TUBB2A, TUBB3, TUBB4A, TUBG1, TUBGCP2, TUBGCP3, TUFM, TXK, TXLNA, TXN, TXNDC9, TXNL1, TXNL4A, TXNRD1, TYK2, TYMS, TYW3, U2AF2, U2SURP, UBA1, UBA2, UBA3, UBA6, UBAC2, UBAP2L, UBASH3B, UBE2I, UBE2O, UBE2Q1, UBE2R2, UBE2S, UBE3A, UBR1, UBR2, UBR4, UBR5, UBR7, UBXN7, UCHL3, UCHL5, UCK2, UFD1, UFL1, UGGT1, UHRF1, ULK3, UMPS, UNC119B, UNC13D, UNC45A, UPF1, UPF2, UPF3B, UQCRC1, UQCRC2, UQCRH, URB1, URB2, USE1, USO1, USP10, USP11, USP14, USP15, USP24, USP4, USP47, USP48, USP5, USP7, USP9X, UTP25, UTRN, UVRAG, UXT, VAC14, VARS1, VARS2, VAT1, VAV1, VAV3, VBP1, VCP, VDAC1, VDAC2, VDAC3, VIM, VIRMA, VPS13A, VPS13C, VPS16, VPS18, VPS25, VPS26A, VPS26B, VPS29, VPS33A, VPS35, VPS36, VPS37B, VPS39, VPS41, VPS4A, VPS4B, VPS50, VPS52, VPS53, VTI1A, VTN, VWA8, WAPL, WARS1, WASF2, WASHC3, WASHC4, WASHC5, WDHD1, WDR1, WDR11, WDR12, WDR26, WDR3, WDR33, WDR37, WDR44, WDR45, WDR48, WDR5, WDR55, WDR6, WDR62, WDR7, WDR70, WDR75, WDR77, WDR82, WDR89, WEE1, WRAP53, WRNIP1, XAB2, XPNPEP1, XPO1, XPO4, XPO5, XPO7, XPOT, XRCC4, XRCC5, XRCC6, XRN1, XRN2, YARS1, YES1, YKT6, YME1L1, YWHAB, YWHAE, YWHAG, YWHAH, YWHAQ, YWHAZ, YY1, ZAP70, ZC3H15, ZC3H18, ZCCHC7, ZCCHC8, ZMYM2, ZMYM4, ZNF326, ZNG1A, ZPR1, ZW10, ZZEF1
Column: mmc1.xlsx-Jurkat_cells_3-gene_name

Genes (303): AAK1, ABL1, ABL2, ACVR1, ADCK5, AKT1, AKT2, AKT3, ALK, ALPK1, ALPK3, ARAF, ATM, ATR, AURKA, AURKB, BCKDK, BCR, BLK, BMP2K, BMPR1A, BRAF, BRSK1, BUB1, BUB1B, CAMK1D, CAMK2D, CAMK2G, CAMK4, CAMKK1, CAMKK2, CAMKV, CASK, CDC42BPA, CDC42BPG, CDC7, CDK1, CDK10, CDK11A, CDK11B, CDK12, CDK13, CDK16, CDK17, CDK18, CDK19, CDK2, CDK4, CDK5, CDK6, CDK7, CDK8, CDK9, CHEK1, CHEK2, CHUK, CIT, CLK1, CLK3, COQ8A, COQ8B, CSK, CSNK1A1, CSNK1A1L, CSNK1D, CSNK1E, CSNK1G1, CSNK1G2, CSNK1G3, CSNK2A1, CSNK2A2, DAPK3, DMPK, DSTYK, DYRK1A, DYRK1B, EEF2K, EIF2AK1, EIF2AK2, EIF2AK3, EIF2AK4, EPHA3, EPHB2, EPHB6, ERN1, FER, FPGT, GAK, GRK2, GRK3, GRK5, GRK6, GSK3A, GSK3B, HIPK1, IGF1R, IKBKB, IKBKE, ILK, INSR, IRAK1, IRAK4, ITK, JAK1, JAK3, KALRN, KSR1, LATS1, LCK, LIMK1, LIMK2, LMTK2, MAP2K1, MAP2K2, MAP2K3, MAP2K4, MAP2K5, MAP2K6, MAP2K7, MAP3K1, MAP3K2, MAP3K20, MAP3K3, MAP3K4, MAP3K5, MAP3K7, MAP4K1, MAP4K2, MAP4K3, MAP4K4, MAP4K5, MAPK1, MAPK11, MAPK12, MAPK14, MAPK3, MAPK6, MAPK7, MAPK8, MAPK9, MAPKAPK2, MAPKAPK3, MAPKAPK5, MARK2, MARK3, MARK4, MAST1, MAST2, MAST3, MAST4, MASTL, MELK, MINK1, MKNK1, MKNK2, MLKL, MTOR, MYLK, NEK1, NEK2, NEK3, NEK4, NEK7, NEK8, NEK9, NLK, NRBP1, NRBP2, OBSCN, OXSR1, PAK1, PAK2, PAK4, PAK6, PASK, PBK, PDIK1L, PDK1, PDK2, PDK3, PDPK1, PEAK1, PHKG2, PI4K2A, PI4K2B, PI4KA, PI4KB, PIK3C2A, PIK3C2B, PIK3C3, PIK3CA, PIK3CB, PIK3CD, PIK3CG, PIK3R4, PIKFYVE, PIP4K2A, PIP4K2B, PIP4K2C, PIP5K1A, PIP5K1C, PKMYT1, PKN1, PKN2, PKN3, PLK1, POMK, PRAG1, PRKAA1, PRKACA, PRKACB, PRKCA, PRKCB, PRKCD, PRKCE, PRKCH, PRKCI, PRKCQ, PRKD2, PRKD3, PRKDC, PRKX, PRP4K, PSKH1, PTK2, PTK2B, PTK7, PXK, RAF1, RIOK1, RIOK2, RIOK3, RIPK1, RIPK3, RNASEL, ROCK1, ROCK2, RPS6KA1, RPS6KA3, RPS6KA4, RPS6KA5, RPS6KB1, RPS6KB2, RPS6KC1, SCYL1, SCYL2, SCYL3, SGK1, SGK3, SIK2, SIK3, SLK, SMG1, SNRK, SRC, SRPK1, SRPK2, STK10, STK11, STK17A, STK17B, STK24, STK25, STK26, STK3, STK33, STK35, STK38, STK38L, STK39, STK4, STRADA, SYK, TAOK1, TAOK2, TAOK3, TBCK, TBK1, TESK2, TGFBR1, TLK1, TLK2, TNIK, TP53RK, TRIO, TRPM7, TRRAP, TTK, TTN, TWF1, TWF2, TYK2, ULK1, ULK3, VRK1, VRK3, WEE1, WHR1, WNK1, WNK2, WNK3, YES1, ZAP70
Column: mmc2.xlsx-Total_proteome-gene_name; mmc2.xlsx-Kinome_tree_mapping-Jurkat_Kinases

Genes (196): AAK1, ABL1, ABL2, ACVR1, ACVR2B, AKT1, AKT2, AURKA, AURKB, BLK, BMP2K, BMPR1A, BMPR2, BRAF, BRSK1, BRSK2, BUB1, CAMK1D, CAMK2D, CAMK2G, CAMK4, CAMKK1, CAMKK2, CDC42BPA, CDC7, CDK1, CDK10, CDK12, CDK13, CDK16, CDK17, CDK18, CDK2, CDK5, CDK6, CDK7, CDK9, CDKL5, CHEK1, CHEK2, CIT, CLK1, CLK2, CLK4, CSK, CSNK1A1, CSNK1D, CSNK1E, CSNK1G1, CSNK2A1, CSNK2A2, DDR1, DYRK1A, DYRK1B, EIF2AK1, EIF2AK3, EIF2AK4, EPHA3, EPHB6, FER, FGFR1, FYN, GRK2, GRK3, GSK3A, GSK3B, HASPIN, HIPK1, HIPK2, HIPK3, IGF1R, IKBKE, ILK, INSR, IRAK4, ITK, JAK1, JAK3, LATS1, LATS2, LCK, LIMK1, LIMK2, MAP2K1, MAP2K2, MAP2K3, MAP2K4, MAP2K5, MAP2K6, MAP3K1, MAP3K11, MAP3K12, MAP3K2, MAP3K20, MAP3K21, MAP3K3, MAP3K4, MAP3K5, MAP3K7, MAP3K9, MAP4K1, MAP4K2, MAP4K3, MAP4K4, MAP4K5, MAPK1, MAPK11, MAPK3, MAPK7, MAPK8, MAPK9, MAPKAPK3, MARK2, MARK3, MARK4, MAST3, MASTL, MERTK, MINK1, MKNK1, MKNK2, NEK1, NEK2, NEK7, NEK9, NLK, OXSR1, PAK4, PASK, PDIK1L, PDPK1, PHKG2, PIK3C3, PIK3R4, PIKFYVE, PIP4K2A, PIP4K2C, PKMYT1, PKN1, PKN2, PLK1, PLK4, PRKAA1, PRKACB, PRKCA, PRKCB, PRKCD, PRKCH, PRKCQ, PRKD2, PRKD3, PRKX, PTK2B, RIOK2, RIPK1, RIPK3, ROCK2, RPS6KA1, RPS6KA3, RPS6KA4, RPS6KA5, RPS6KB1, SGK3, SIK2, SIK3, SLK, SNRK, SRC, STK10, STK16, STK17A, STK26, STK3, STK33, STK35, STK38, STK38L, STK39, STK4, STRADA, TAOK1, TAOK2, TAOK3, TBK1, TEC, TESK1, TGFBR1, TGFBR2, TLK1, TNK2, TTK, TXK, ULK3, WEE1, YES1, ZAP70
Column: mmc2.xlsx-Kinome_tree_mapping-Kinobeads_2_competed

Genes (141): ABL1, ABL2, ACVR1, AURKA, AURKB, BLK, BRSK1, BRSK2, CAMK1D, CAMKK1, CAMKK2, CDC7, CDK1, CDK10, CDK12, CDK13, CDK16, CDK17, CDK18, CDK2, CDK5, CDK6, CDK7, CHEK2, CILK1, CLK2, CSNK1A1, CSNK1E, CSNK1G1, CSNK2A1, CSNK2A2, DYRK1B, EIF2AK4, ERN1, FER, FGFR1, FGR, FYN, GRK2, GSK3B, HIPK1, HIPK2, HIPK3, IKBKE, IRAK1, IRAK4, ITK, JAK2, JAK3, LATS1, LATS2, LCK, LIMK1, LIMK2, MAP2K1, MAP2K2, MAP2K4, MAP2K5, MAP3K11, MAP3K12, MAP3K2, MAP3K21, MAP3K3, MAP3K4, MAP3K5, MAP3K7, MAP3K9, MAP4K1, MAP4K2, MAP4K3, MAP4K4, MAP4K5, MAPK3, MAPK7, MAPK8, MAPK9, MAPKAPK3, MARK2, MARK3, MARK4, MAST3, MAST4, MASTL, MERTK, MINK1, MKNK1, NEK1, NEK2, NEK3, NEK7, NEK9, OXSR1, PAK4, PDIK1L, PDPK1, PIM3, PIP4K2C, PKN1, PKN2, PLK1, PLK4, PRKAA1, PRKCD, PRKCG, PRKCQ, PRKD3, PRKX, PTK2B, RIPK3, RPS6KA1, RPS6KA3, RPS6KA4, RPS6KA5, RPS6KB1, SGK3, SIK2, SNRK, SRC, STK16, STK17A, STK26, STK3, STK33, STK35, STK38, STK38L, STK39, STK4, STRADA, SYK, TAOK1, TAOK2, TAOK3, TBK1, TEC, TGFBR1, TNIK, ULK3, WEE1, YES1, ZAP70
Column: mmc2.xlsx-Kinome_tree_mapping-Kinobeads_3_competed

Paper: PMC12076712 (part 5 of 13)
